Paper: PMC6884681
Gene lists read by software from the paper's tables and supplementary files (Rummagene). Names were converted to human gene symbols, whatever the organism studied; row order is not kept.

Column: NIHMS1537259-supplement-Sup_Tab2.xlsx-filt_2_fold_change_p_adj_0_05-Unnamed_7
Caption: and loss of the GGACU m6A consensus sequence surrounding DART-Seq sites (Supplementary Fig. 9a, **Supplementary Table 2**)
Genes (214): ABCC2, ACTA1, ADAMTS5, ADHFE1, ADM, ALDH8A1, ALPK3, AMBN, ANKAR, ANKLE1, ANKRD24, AOC2, AOC3, AQP1, ARHGAP20, ARHGEF33, ARK2C, ARRDC3, ASIC3, BCHE, BCO2, BNIPL, BSN, BTG2, C1QTNF12, C1QTNF6, C1S, C1orf74, C2orf66, C3orf62, CACNA1B, CACNA1C, CARD9, CCDC116, CCDC13, CCDC81, CD101, CD70, CEL, CELF6, CFAP251, CFP, CHRDL1, CHRNA10, CHRNE, CNTN1, COL11A2, COL7A1, COLQ, CRYGS, CTSK, CUBN, CYP27B1, DCAF4L1, DERL3, DMPK, DNAH1, DNAH10, DNAH17, DNASE1L2, DNHD1, DPYD, DPYSL3, DRD4, DRP2, DUSP8, ECM1, EPS8L2, ESAM, F2, FAAH, FAM194C, FAM227A, FAM229A, FCGBP, FERMT3, FGF17, FICD, FN3K, FOSL2, GARIN1A, GCNA, GDF15, GDNF, GNB3, GP6, GPRASP1, GRB7, GRHL3, GRIK5, GSG1L, GZMM, HBD, HCLS1, HLA-DOB, HOXD9, HPX, HSPA6, IFIT1, IL17RE, IL18BP, IL20RB, INO80D, INPP5D, ISG15, ITIH4, JAKMIP2, KCNJ14, KCTD14, KIAA1614, KLHL3, LCAT, LIF, LMO3, LRRTM4, LSMEM1, LTA, LVRN, LYPD1, LYST, MIA, MPP4, MSANTD1, MSS51, MVP, MYH15, MYH3, MYLK2, MYLK3, NCKAP5, NEB, NELL1, NHLH1, NLGN3, NPC1L1, NTN5, OLFM1, P2RX5, PAQR6, PDE3A, PLAC8L1, PLCD4, PLIN1, PNLDC1, PNPLA7, PRKCB, PRSS35, PRSS53, PYGM, QRICH2, RASSF1, RERG, RORB, RRM2, RSKR, RSPH9, RXRG, SAMD5, SAXO4, SCG5, SCUBE2, SELENOP, SENP8, SERPINC1, SFRP1, SHISA4, SLC16A7, SLC22A1, SLC22A14, SLC25A18, SLC25A25, SLC35D2, SLC6A13, SPEF1, SPOCK1, SPOCK2, SRRM5, ST8SIA5, STAC3, STARD9, SV2A, SYT14, TAF7L, TAGLN, TCAP, TDRD6, TMEM179, TMPRSS5, TNXB, TRIM58, TRIM66, TRIM67, TRPV1, UBAP1L, UCP3, UGT3A2, UNC13A, UNC5CL, VSNL1, VWCE, WFIKKN1, WNK4, YTHDF2, ZDHHC11, ZMYND10, ZNF264, ZNF280B, ZNF337, ZNF367, ZNF483, ZNF577, ZNF814, ZNF84, ZNF850

Column: NIHMS1537259-supplement-Sup_Tab2.xlsx-filt_2_fold_change_p_adj_0_05-Unnamed_17
Caption: and loss of the GGACU m6A consensus sequence surrounding DART-Seq sites (Supplementary Fig. 9a, **Supplementary Table 2**)
Genes (67): ADM, ALDH8A1, ALPK3, ANKAR, AQP1, ARK2C, ARRDC3, C1S, CREBRF, DOLK, ECM1, ESAM, F2, FICD, FOXA3, FSTL4, FUT1, GARIN1A, GCNA, GP6, GSG1L, HPS6, IL17RE, IL18BP, IL20RB, INHBE, IPCEF1, ITPKB, JAKMIP2, KIAA1614, KLHL3, LIF, LMOD1, LYPD1, LYST, MARS2, MBP, MKX, MVP, MYLK3, NIM1K, PIP5K1B, PLIN1, PNLDC1, POU4F2, RSPH9, SAXO4, SCG5, SCUBE2, SHANK2, SLC13A3, SLC22A1, SLC22A14, SLC35D2, SLC6A13, STAC3, TAF7L, TMEM169, TNXB, UCP3, ULBP1, WFIKKN1, YTHDF2, ZNF292, ZNF367, ZNF577, ZNF814

Column: NIHMS1537259-supplement-Sup_Tab2.xlsx-filt_2_fold_change_p_adj_0_05-Unnamed_27
Caption: and loss of the GGACU m6A consensus sequence surrounding DART-Seq sites (Supplementary Fig. 9a, **Supplementary Table 2**)
Genes (20): AMBN, AMH, ANKRD30BL, BCHE, COL7A1, DNHD1, FN3K, HSPA6, KCNJ14, LIF, LTB4R, LTB4R2, NAPRT, PNPLA7, PRKCB, RHBDL1, RSKR, SHISA4, TMEM255A, WNK4

Column: NIHMS1537259-supplement-Sup_Tab2.xlsx-m6A_genes_WT_vs_APOBEC1YTH-gene_symbol
Caption: and loss of the GGACU m6A consensus sequence surrounding DART-Seq sites (Supplementary Fig. 9a, **Supplementary Table 2**)
Genes (11): ALKBH5, FTO, METTL14, METTL3, RBM15, RBM15B, VIRMA, WTAP, YTHDF1, YTHDF2, YTHDF3
